Paper: PMC13562777
Source: Rummagene, which extracts columns of genes from supplementary tables. Genes are given as human symbols even where the study used another organism, and not in the table's order.

Column: ADVS-9999-e77651-s001.docx-2-Names
Genes (9): GAPDH, IRF1, GZMB, STAT1, GPX4, CD274, HMGB1, ASCL4, FSTL3

Column: ADVS-9999-e77651-s001.docx-3-Name
Genes (7): CD80, PTPRC, SELL, CD44, CD86, CD8A, CD4
